Paper: PMC12765179
Gene lists read by software from the paper's tables and supplementary files (Rummagene). Names were converted to human gene symbols, whatever the organism studied; row order is not kept.

Column: mmc3.xlsx-Supplementary_Table_S1-id
Genes (1494): A1CF AADAC ABAT ABCA12 ABCA5 ABCB1 ABCC1 ABCC6 ABCD3 ABCG2 ACADM ACADS ACOT11 ACOT4 ACOT8 ACOX1 ACOX2 ACP3 ACSF2 ACSL1 ACSL4 ACSL5 ACSS2 ACTN1 ACVR1C ACVR2A ADA ADA2 ADAM19 ADAM9 ADAMDEC1 ADAMTS1 ADAMTS9 ADCY6 ADGRE1 ADGRE2 ADGRE3 ADGRF1 ADGRF5 ADGRG3 ADGRG6 ADGRL4 ADH1A ADH1C ADH6 ADM AEBP1 AFAP1L2 AFG3L2 AGMAT AGPAT4 AGR2 AGT AGTRAP AHCYL2 AHNAK2 AHR AIFM3 AIM2 AK3 AKAP1 AKAP19 AKIRIN2 AKR1B10 AKR1C3 ALDH18A1 ALDH1A1 ALDH1A2 ALDH1L2 ALDH6A1 ALPI ALPK2 ALPL AMACR AMT ANGPT2 ANGPTL2 ANK3 ANKH ANKRD22 ANKRD36B ANKRD46 ANKRD9 ANKS4B ANO10 ANO5 ANO7 ANO9 ANPEP ANXA1 ANXA10 ANXA13 ANXA3 ANXA5 AP1AR APCDD1 APLNR APOA1 APOA4 APOB APOBEC3B APOBEC3G APOC3 APOL1 APOL2 APOL3 APOM APPL2 AQP11 AQP7 AQP8 AQP9 AREG ARFGAP3 ARHGAP15 ARHGAP29 ARHGAP9 ARHGDIB ARHGEF3 ARHGEF37 ARHGEF6 ARHGEF9 ARID5A ARL14 ARL4C ARMCX2 ARMCX3 ARRDC3 ARRDC4 ARSJ ART3 ASAP1 ASAP3 ASB13 ASPA ASPHD2 ASRGL1 ASS1 ASTE1 ATP10D ATP8A1 ATP8B2 ATPAF1 AUH B3GNT8 B4GALNT2 BACE2 BAG2 BAG3 BAIAP2L2 BANK1 BASP1 BATF2 BATF3 BCAT1 BCL2A1 BCL2L10 BCL6 BCO1 BDH1 BDH2 BEST2 BEST4 BGN BHLHE40 BICC1 BIRC3 BKGD BLVRA BMAL2 BMP3 BMP5 BPHL BSG BST2 BTG2 BTK BTN3A3 BTNL3 BTNL8 C11orf52 C17orf78 C1R C1S C1orf115 C1orf210 C2 C2CD4A C3 C3AR1 C4BPA C4BPB C5AR1 C6orf136 C9orf40 CA1 CA7 CACNA1D CADM1 CALCRL CALD1 CALR CALU CAMK2N1 CAPN13 CAPN9 CARD6 CASP1 CASP10 CASP4 CASP5 CAT CATSPERB CAV1 CAV2 CAVIN1 CAVIN3 CBR3 CCDC102B CCDC3 CCDC69 CCDC80 CCDC88A CCDC9B CCL11 CCL13 CCL18 CCL19 CCL2 CCL20 CCL21 CCL22 CCL24 CCL3 CCL4 CCN1 CCN2 CCNJL CCR1 CCR6 CCR7 CD160 CD180 CD19 CD2 CD22 CD27 CD274 CD34 CD36 CD37 CD38 CD40 CD44 CD52 CD53 CD55 CD59 CD69 CD72 CD74 CD79A CD80 CD83 CD86 CD93 CDC14A CDC25B CDH11 CDH3 CDH5 CDHR1 CDHR2 CDHR5 CDK14 CDK18 CDK20 CDK3 CDKN2B CDV3 CDX2 CEACAM5 CEACAM6 CEBPB CEBPD CENPV CEP170 CEP55 CES2 CES3 CFB CFI CFP CGN CH25H CHAC1 CHAD CHDH CHI3L1 CHI3L2 CHN1 CHN2 CHP2 CHPT1 CHRDL2 CHST11 CHST15 CHST2 CHSY1 CITED2 CKAP4 CKB CLCA1 CLCN2 CLDN1 CLDN15 CLDN2 CLDN23 CLDN8 CLEC1A CLEC2B CLEC4A CLEC4D CLEC4E CLEC5A CLEC7A CLIC2 CLIC4 CLIP2 CLIP4 CLRN3 CLU CLYBL CMBL CMTM2 CNGA1 CNKSR3 CNN2 CNNM2 CNNM4 CNTFR CNTN3 CNTN4 COBL COL12A1 COL14A1 COL15A1 COL18A1 COL1A1 COL1A2 COL3A1 COL4A1 COL4A2 COL5A1 COL5A2 COL6A1 COL6A3 COQ5 CORO1A COTL1 CPA2 CPA3 CPB1 CPEB4 CPNE5 CPO CPT1A CPT2 CPXM1 CR1 CRAT CREB3L3 CREB5 CRELD2 CROT CRYL1 CSF2RB CSF3R CSGALNACT1 CSGALNACT2 CSRP2 CST7 CSTA CTH CTHRC1 CTLA4 CTSC CTSE CTSH CTSK CUBN CWH43 CXCL1 CXCL10 CXCL11 CXCL13 CXCL17 CXCL2 CXCL3 CXCL5 CXCL6 CXCL9 CXCR1 CXCR2 CXCR4 CYB5R2 CYBB CYP27A1 CYP2B6 CYP2C18 CYP2C19 CYP2C9 CYP2J2 CYP2S1 CYP3A4 CYP3A7 CYP4F12 CYP4F2 CYP4X1 CYP7B1 CYRIA CYTIP CYYR1 DAPK2 DAPP1 DCN DCPS DDAH2 DDC DDIT4 DDR2 DEFA5 DEFA6 DEFB1 DEGS1 DENND5A DEPDC7 DERA DERL3 DHDH DHRS1 DHRS11 DISP2 DKK1 DMAC2 DMBT1 DNAJB11 DNAJB9 DNAJC10 DNMBP DOCK11 DOCK4 DOCK8 DOLPP1 DPEP1 DPP10 DPP4 DPYSL3 DQX1 DRAM1 DSG3 DTX4 DUOX2 DUOXA1 DUOXA2 DUSP10 DUSP14 DUSP4 DUSP6 DUSP7 DYRK2 DYSF E2F5 EAPP EBF1 ECT2 EDEM1 EDN1 EDN2 EDN3 EDNRA EFNA1 EGFL6 EGR1 EGR2 EGR3 EHD3 EHHADH EIF4EBP2 EIF5A2 ELK3 ELL2 ELL3 ELMO1 EMCN EML1 EMP3 ENC1 ENG ENKUR ENPEP ENPP1 ENPP2 ENPP3 ENTPD1 ENTPD5 ENTREP2 EOMES EPB41L3 EPB41L4B EPB41L5 EPDR1 EPHA2 EPHX1 EPHX2 ERBB3 ERG ERLEC1 ERO1A ERRFI1 ESAM ETFDH ETNK1 ETS1 EVI2A EVI2B EXPH5 EYA2 F2R F2RL2 F3 FAAH FABP1 FABP2 FABP6 FADS1 FAHD1 FAIM2 FAM110C FAM151A FAM162A FAM20A FAM234A FAM3B FAP FASTKD1 FAT4 FBN1 FBP1 FBXO16 FBXO6 FCER1G FCGR1A FCGR2A FCGR2B FCGR3A FCGRT FCMR FCN1 FCN3 FCRL3 FCRL5 FERMT2 FFAR2 FGF2 FGF7 FGF9 FGFR2 FGFR3 FGR FHDC1 FIBIN FILIP1L FJX1 FKBP10 FKBP11 FLNA FLVCR1 FLVCR2 FMNL3 FMO4 FMO5 FN1 FNDC3B FOS FOSB FOSL1 FOXF1 FOXO4 FOXQ1 FPR1 FPR2 FRK FRMD1 FSCN1 FSIP2 FSTL1 FUT8 FXYD5 FYB1 FYN FZD5 G0S2 G6PC1 GABBR1 GABRA2 GABRP GALNT12 GALNT2 GATM GBA2 GBA3 GBP1 GBP2 GBP4 GBP5 GCA GCNT1 GCNT2 GCNT4 GDA GDF15 GDPD2 GEM GFPT2 GHR GIMAP2 GIMAP4 GIMAP7 GIPC2 GJA1 GJA4 GJB1 GJB3 GLB1L2 GLCCI1 GLIPR1 GLOD5 GLT1D1 GLT8D2 GLUL GLYCTK GMFG GMPR GNA11 GNA15 GNG11 GNLY GOLT1A GPA33 GPD1L GPR160 GPR171 GPR183 GPR65 GPR84 GPX2 GPX7 GPX8 GRAMD1C GRAMD2B GREM1 GRHL1 GRINA GRK3 GSTA1 GSTM4 GUCA2A GUCA2B GUCY1A1 GUCY1B1 GUCY2C GULP1 GXYLT2 GYPC GZMB GZMK H2AC16 H3C11 H3C2 H3C6 H4C13 HADH HADHA HADHB HAPLN3 HAVCR1 HBEGF HCK HCLS1 HCN3 HDHD3 HEBP1 HEG1 HEPACAM2 HGF HHEX HHLA2 HIBCH HIF1A HK2 HLA-DMA HLA-DPA1 HLA-DPB1 HLA-DQA1 HLA-DQB1 HLA-DRA HLA-DRB1 HMGCL HMGCS2 HNF1A HNF1B HNF4G HOMER1 HOXA2 HOXA3 HOXA5 HOXA6 HOXB13 HPGD HPGDS HRCT1 HS3ST3A1 HSD11B1 HSD11B2 HSD17B11 HSD17B2 HSD17B3 HSD3B1 HSD3B2 HSDL2 HSP90B1 HSPA13 HSPB3 HTR4 HTRA1 HYAL1 HYAL2 HYOU1 ICAM1 ICAM2 ICOS IDO1 IER3 IFI16 IFI30 IFI44 IFI44L IFI6 IFIT3 IFITM1 IFITM2 IFITM3 IFNAR2 IFNG IGDCC4 IGFBP5 IGFBP7 IGSF3 IGSF6 IGSF9 IHH IKBIP IKZF1 IKZF3 IL10RA IL11 IL13RA2 IL15RA IL17RB IL18R1 IL18RAP IL1A IL1B IL1R1 IL1RN IL21R IL24 IL26 IL2RA IL33 IL3RA IL6 IL7R IMPA2 INAVA INHBA INPP5J INSC INSL5 IQGAP2 IRAK3 IRF1 IRF4 IRS1 ISG20 ISX ITGA2 ITGA4 ITGA5 ITGA6 ITGAL ITGAV ITGAX ITGB2 ITK ITPKA ITPRIP IYD JAK2 JAK3 JAM2 JUNB KBTBD11 KCNA3 KCND3 KCNE3 KCNJ13 KCNJ15 KCNJ8 KCNK5 KCNN3 KDELR3 KDR KHK KIAA1958 KIT KLB KLF2 KLHL5 KLHL6 KLK1 KLK10 KLK11 KLK6 KLK7 KLKB1 KMO KRT12 KRT6A KRT6B KRT7 KYNU LAIR2 LAMB1 LAMB2 LAMC1 LAMC2 LAMP3 LANCL3 LAP3 LAPTM5 LAX1 LBH LCMT1 LCN2 LCP1 LCP2 LDB2 LDHB LDHD LDLRAD3 LEAP2 LEF1 LETMD1 LGALS1 LGALS2 LHFPL6 LIF LILRA1 LILRA3 LILRB1 LILRB2 LILRB3 LILRB4 LIPC LIPG LOX LOXL1 LOXL2 LPCAT1 LPCAT3 LPIN1 LRG1 LRP8 LRRC19 LRRC31 LRRC66 LRRK2 LSAMP LST1 LTBP2 LTF LUM LY96 LYN LYPD5 LYPD6B LYZ MACIR MADCAM1 MAFF MAGI1 MAMDC2 MANF MAOA MAOB MAP3K5 MAP3K8 MAP4K1 MAP4K4 MAP7D2 MARVELD2 MARVELD3 MAST2 MATCAP2 MB MCAM MCOLN2 MCRIP2 MCTP1 MCUB ME1 ME2 MEOX1 MEP1A MEP1B MEST MGAT4A MGAT4B MGP MICB MIER3 MIF MIGA2 MLKL MLLT11 MMP1 MMP10 MMP12 MMP14 MMP19 MMP2 MMP28 MMP3 MMP7 MMP9 MMRN1 MMRN2 MNDA MOCS1 MOGAT2 MOGAT3 MPND MPP7 MPST MRGPRF MS4A1 MS4A12 MSI2 MSN MST1 MT1E MT1F MT1G MT1H MT1M MT1X MTCH2 MTHFD2 MTMR11 MTTP MUC1 MUC12 MUC4 MUC5B MXI1 MXRA5 MYCBP2 MYEOV MYH10 MYL5 MYO1A MYO1D MYO1F MYOF NAAA NAALADL1 NAGS NAMPT NAP1L2 NAT2 NAT8 NCF1 NCF2 NCF4 NCKAP1L NCKAP5 NDRG1 NECTIN4 NEDD4L NEK3 NELL2 NETO2 NEU4 NEXN NFE2L3 NFKBIZ NGEF NHEJ1 NHERF1 NHERF4 NHSL1 NIBAN1 NID1 NID2 NIPSNAP3A NLRC5 NLRP7 NMT2 NMUR2 NNMT NOD2 NOS2 NOX1 NPTX2 NPY NPY1R NR1H4 NR1I2 NR3C2 NR4A2 NR4A3 NR5A2 NRG1 NRIP1 NRN1 NTS NUCB2 NUDT7 NXN OAS2 OAT OCLN OLFM1 OLFM4 OLFML2B OPN3 ORAI2 OSBPL1A OSBPL3 OSM OSMR OTC OTOP2 OVOL1 OVOL2 P2RX4 P2RX5 P2RY1 P2RY13 P2RY14 P2RY8 PACS1 PADI2 PAG1 PALLD PALM2AKAP2 PALMD PALS1 PANK1 PANK3 PAPSS1 PAPSS2 PAQR5 PAQR8 PARP14 PARP15 PARP8 PARP9 PBLD PCDH17 PCK1 PCK2 PCLO PCOLCE PCSK1 PDCD4 PDE4B PDE6A PDGFRB PDIA4 PDK1 PDK2 PDK3 PDK4 PDP1 PDPN PDXP PDZK1 PDZK1IP1 PEA15 PECAM1 PECR PELI2 PET117 PEX11A PEX26 PF4 PFKFB2 PFKFB3 PFN2 PGAP3 PGM1 PGM2L1 PGM3 PGRMC1 PHF7 PHKA2 PHLDA1 PHLDA2 PHLPP2 PHOSPHO2 PHYH PI15 PI3 PIGZ PIK3R3 PIM2 PIM3 PIP5K1B PITPNC1 PITX2 PKDCC PKIA PKIB PLA1A PLA2G12B PLA2G2A PLA2G2D PLA2G7 PLAAT2 PLAAT4 PLAU PLAUR PLB1 PLCD1 PLCE1 PLD1 PLEK PLEKHG6 PLEKHH1 PLEKHO1 PLEKHO2 PLIN2 PLK2 PLS3 PLSCR1 PLVAP PLXNA2 PMAIP1 PMEPA1 PMM1 PNLIPRP2 PNOC PNPLA2 PODXL PON3 POSTN PPARG PPARGC1A PPP1R14C PPP1R16B PPP2R3A PRAF2 PRAG1 PRAP1 PRDM1 PRDX4 PREX1 PRKAB2 PRKAR2B PRKG2 PRLR PROK2 PROM1 PRR15 PRR15L PRR16 PRRX1 PSAT1 PSD3 PSMB9 PTAFR PTGDR PTGDS PTGES PTGR1 PTGS2 PTP4A3 PTPN13 PTPN3 PTPRC PTPRF PTPRR PUS10 PXDN PXMP2 QKI QSOX1 RAB17 RAB23 RAB31 RAC2 RAMP2 RAMP3 RAPGEF4 RAPGEFL1 RASGRP1 RASSF2 RASSF5 RAVER2 RBKS RBMS1 RBP2 RBPMS RCN1 RDH5 REEP6 REG1A REG1B REG3A REG4 RETNLB RETSAT RGS1 RGS18 RGS2 RGS4 RGS5 RHBDF2 RHOH RHOJ RHOU RILPL2 RIPK2 RIPOR2 RMND5A RND1 RNF128 RNF135 RNF145 RNF157 RNF183 RNF213 RNF24 RNF5 ROBO1 RPL22L1 RPS6KA2 RPS6KA6 RRAS2 RRM2 RSPO3 RTEL1 RUNDC3B S100A11 S100A12 S100A2 S100A4 S100A7 S100A8 S100A9 S100P S1PR1 SAA1 SACK1B SACS SAMD13 SAMD9 SAMD9L SAMHD1 SAMSN1 SASH3 SATB2 SCD SCIN SCN9A SCP2 SCRN1 SCUBE2 SDK1 SDR16C5 SDR42E1 SEC14L1 SEC24D SECTM1 SELE SELENBP1 SELENOM SELENON SELL SELP SELPLG SEMA4A SEMA5A SEMA6A SEMA6D SEMG1 SEPHS2 SEPSECS SEPTIN6 SERPINA1 SERPINA3 SERPINA6 SERPINB3 SERPINB4 SERPINB5 SERPINB7 SERPINB9 SERPINE1 SERPINE2 SERPINF1 SERPING1 SERPINH1 SERPINI1 SETD7 SFRP2 SGIP1 SGK2 SGMS1 SH2D1A SH3BGRL2 SH3BP5 SH3PXD2B SH3RF3 SHCBP1 SI SIK1 SKIL SLA SLAMF1 SLAMF6 SLAMF7 SLAMF8 SLC10A2 SLC13A1 SLC13A2 SLC15A3 SLC16A1 SLC16A14 SLC16A4 SLC16A5 SLC16A6 SLC16A9 SLC17A4 SLC17A8 SLC17A9 SLC19A3 SLC1A1 SLC1A4 SLC20A1 SLC20A2 SLC22A4 SLC22A5 SLC23A1 SLC23A3 SLC25A20 SLC25A23 SLC25A33 SLC25A34 SLC25A43 SLC26A2 SLC26A3 SLC26A4 SLC27A2 SLC27A4 SLC28A3 SLC2A1 SLC2A14 SLC2A2 SLC2A3 SLC30A10 SLC30A4 SLC35D2 SLC35F2 SLC36A1 SLC37A2 SLC37A4 SLC38A4 SLC38A5 SLC39A2 SLC39A4 SLC39A5 SLC3A1 SLC41A1 SLC41A2 SLC43A3 SLC4A11 SLC4A4 SLC5A11 SLC5A12 SLC5A9 SLC6A14 SLC6A19 SLC6A20 SLC6A4 SLC7A11 SLC7A5 SLC7A9 SLC9A2 SLC9A3 SLCO1B3 SLCO3A1 SLCO4A1 SLFN11 SLFN13 SLFN5 SLITRK6 SLPI SMAD7 SMAP2 SMPD3 SMPDL3A SNX10 SNX30 SOCS1 SOCS3 SOD2 SOD3 SORD SOS2 SOSTDC1 SP110 SPAG4 SPARC SPARCL1 SPCS3 SPHK1 SPHK2 SPINK2 SPINK4 SPINK5 SPINT1 SPMIP4 SPMIP6 SPNS2 SPP1 SPR SPRR1B SRD5A3 SRGN SRI SRM SRPX2 SSR1 SSR3 SSTR1 ST3GAL1 ST3GAL4 ST3GAL5 ST8SIA4 STAP1 STAP2 STAT1 STAT3 STBD1 STC1 STEAP4 STOM STRADB STS STT3A STX11 STXBP1 SUCLG1 SUCLG2 SULF1 SULF2 SULT1A1 SULT1A2 SULT1B1 SULT1C2 SULT1E1 SULT2A1 SUOX SUSD2 SVOPL TASL TCIM TENT5C TIGAR TKFC TMT1B

Column: mmc3.xlsx-Supplementary_Table_S5-name
Genes (88): ABI1 ACTR2 ACTR3 ACTR3B ACTR3C ARPC1A ARPC1B ARPC2 ARPC3 ARPC4 ARPC5 ARPC5L BCAR1 CCL25 CCR7 CRK CRKL CTTN DCC DNMBP DTX3L EGFR FAAH FCHSD2 FGR FYN GAB1 GRB2 GSN HCLS1 IGSF5 ITGA2 ITGA3 ITGA4 ITGA5 ITGAV ITGB1 ITGB3 ITGB5 ITGB6 ITGB7 ITGB8 JAK2 JAM2 KDR LEF1 LYN MADCAM1 MGLL NAPEPLD NCK1 NCK2 NLK NPHS1 PARP14 PARP15 PARP9 PDGFRA PDGFRB PIK3CB PIK3CD PIK3R2 PIK3R3 PITPNC1 PITPNM3 PTK2 PTK2B PXN PYGO1 SCIN SH3PXD2A SHC1 SHC2 SHC3 SHC4 SOS1 SOS2 SRC TLN1 TLN2 VCL WAS WASF1 WASF2 WASL WIPF1 WIPF2 WIPF3
